Paper: PMC12278909
Source: Rummagene, which extracts columns of genes from supplementary tables. Genes are given as human symbols even where the study used another organism, and not in the table's order.

Column: zvaf044_supplementary_data.pdf-10-S38
Genes (14): RPS18, RPS26, RPS27, HTR1E, RPS23, RPS25, RPS28, RPS29, RPS21, RPS19, RPS20, RPS17, RPS24, FAU
